Paper: PMC6959212
Gene lists read by software from the paper's tables and supplementary files (Rummagene). Names were converted to human gene symbols, whatever the organism studied; row order is not kept.

Column: 41598_2019_Article_57080.nxml--Gene_name
Caption: From 1034 individuals evaluated between **2**  Candidate variants (HGVS) in cancer-susceptibility genes observed in the cohort after filteringDiagnostic variants related to the phenotypeBRCA1BMPR1AFANCAFANCCNBNPathogenic and likely pathogenic variants unrelated to the phenotype (incidental) - reported to patientsBRCA2PALB2RAD50Pathogenic and likely pathogenic variants NOT reported to patientsATRBLMFANCBMUTYHXPCSecondary findings NOT reported to patients -with high likelihood for pathogenicityCHEK2DICER1ERCC4MLH1RETSDHBTP53
Genes (20): FANCC DICER1 ERCC4 RAD50 PALB2 ATR BLM NBN MLH1 TP53 FANCB FANCA SDHB BRCA1 BMPR1A XPC BRCA2 CHEK2 MUTYH RET

Column: 41598_2019_57080_MOESM2_ESM.xlsx-candidate_variants-Unnamed_8
Caption: Annotated variants after filering (n=126)
Genes (61): MLH1 RECQL4 DICER1 TERT ERCC5 SUFU BLM MUTYH PTCH1 POLD1 MITF FANCD2 KIT BRCA1 FANCB FLCN FANCA ATM BRIP1 NF1 DDB2 PHB1 ATR SDHA RAD50 CHEK2 TSC2 APC STK11 FANCC SMARCE1 SDHB PMS2 TP53 EPCAM SMARCB1 EXT1 FANCE PRF1 RAD51D MSH6 BAP1 CDK4 RAD54L HRAS RB1 KDR EGFR XPA FH ERCC4 FANCL PALB2 RET BMPR1A XPC NBN ERCC3 BRCA2 ERCC2 FANCF
